Gene lists read by software from the paper's tables and supplementary files (Rummagene). Names were converted to human gene symbols, whatever the organism studied; row order is not kept.

Genes (30): TERT RUNX2 TGFBR1 SPP1 VDR SMAD2 ALPL IGF1 BGLAP DNMT1 BMPR1A DHH COL1A1 HDAC2 EGFR TNF JAG1 SMAD5 SMAD4 FGFR1 PARD6A NOTCH2 NOTCH1 BMP1 COL3A1 NUMB KAT2A FGF2 RB1 FCGR1A
Column: nanomaterials-12-03034.nxml--Gene
Caption: The expression level of 96 genes, responsible for 25 key cellular processes, was estimated (**Table 1**)  Selected genes and their functionsSelf-renewal markersCell migration markersIL8TWIST1ZEB1Pluripotency markersPOU5F1Anti-apoptotic markersAutophagy markersNecrosis markersJPH3Pro-apoptotic markersCD40FASTNFRSF10A

Genes (24): SIRT1 APC CCND1 CD44 AXIN1 CCNB2 TP53 CDC6 SKP2 CDKN2B CUL1 CCNB1 MCM2 WEE1 AURKB CDK4 LIN28B BMP7 SOX1 FOXP1 CDKN1B WNT1 CDK7 CDKN2A
Column: nanomaterials-12-03034.nxml--Function

Genes (28): RPS6KB1 MCL1 KLF4 DNAAF19 NFKB1 NANOG PTCH1 TRAF2 HSPA9 FOXI1 GATA3 AXL ITGB1 SNAI1 BAX CFLAR BCL2 ATG3 MSX1 RAB25 BIRC3 ATG12 NOS2 ITGA6 CD34 MYC CCNA2 SOX2
Column: nanomaterials-12-03034.nxml--Gene_1

Genes (8): FAS ZEB1 CXCL8 TWIST1 POU5F1 JPH3 CD40 TNFRSF10A
Column: nanomaterials-12-03034.nxml--Function_1

Paper: PMC9457955
